Gene lists read by software from the paper's tables and supplementary files (Rummagene). Names were converted to human gene symbols, whatever the organism studied; row order is not kept.

Genes (20): CTNNB1, EP300, ESR1, FOS, HDAC1, HSP90AA1, IL6, JUN, MAPK1, MAPK8, NFKB1, PIK3CA, PIK3CB, PIK3CD, PTPN11, RELA, SRC, STAT3, TNF, TP53
Column: medi-103-e40391.nxml-Table_3-Name

Paper: PMC11537631
